Paper: PMC5561219
Source: Rummagene, which extracts columns of genes from supplementary tables. Genes are given as human symbols even where the study used another organism, and not in the table's order.

Column: 41598_2017_9061_MOESM2_ESM.xlsx-S5_Table-Unnamed_4
Caption: Supplementary_Tables
Genes (22): FRMD1, NR1I2, RPS18, CMAS, SULT6B1, LRRC1, AHR, RGL2, KIF25, TAPBP, MEOX2, ZBTB22, WDR46, B3GALT4, DAXX, PRDM5, DACT2, UQCC2, AFDN, VPS52, CFAP91, ITPR3

Column: 41598_2017_9061_MOESM2_ESM.xlsx-S7_Table-Unnamed_4
Caption: Supplementary_Tables
Genes (24): RPL36, FANCA, CATSPERD, CAPS, ARPIN, SF3A3, SPRED1, FMNL2, PRPF40A, INSYN2B, NMU, MTF1, HSD11B1L, PRR22, VPS9D1, SPIRE2, ZNF276, CLOCK, LONP1, MICOS13, RANBP3, PDCL2, INPP5B, AP3S2
